Paper: PMC1797053
Source: Rummagene, which extracts columns of genes from supplementary tables. Genes are given as human symbols even where the study used another organism, and not in the table's order.

Column: 1476-4598-6-13-S1.xls-LOH_analysis-Unnamed_0; 1476-4598-6-13-S2.xls-CN_analysis-Unnamed_0
Caption: validated set showed LOH ranging from 4% to a maximum of 76% (TP53)(Additional file **1**)  Additional File 1LOH analyses results  Click here for file
Genes (115): ABCA3, ABCB10, ABCB8, ACADM, ACAP1, ACCS, ADAM12, AGAP2, ALS2CL, AMFR, APC2, ARHGEF4, ASL, ATP8B1, BCL11A, BGN, BRCA1, CDH10, CDH20, CFP, CHD5, CIC, CNNM4, CNTN6, COL11A1, COL19A1, COL7A1, CTIF, CUBN, CYB5R4, CYP1A1, DBN1, DDX10, DIP2C, DNAH9, DNAJC24, DNASE1L3, EGFL6, EHMT1, EPG5, FCRL5, FLNB, FSCB, GAB1, GALNT5, GGA1, GLI1, GPNMB, GRIN2D, GSN, HDAC4, HDLBP, HNF1A, HOXA3, ICAM5, INHBE, ITGA9, KEAP1, KPNA5, KTN1, LRBA, LRRFIP1, MACF1, MAGEE1, MAMDC4, MAP3K6, MRE11, MTMR3, MYH1, MYOD1, NCOA6, NLRP8, NRCAM, NUP133, NUP214, OBSCN, OTOF, PCDHB15, PKDREJ, PLEKHA8, PPM1E, PRP4K, PRPS1, PTPN14, RAPH1, RASAL2, RASGRF2, RFX2, RGL1, RRP9, SBNO1, SCNN1B, SEMA5B, SERPINB1, SIX4, SLC6A3, SLC9A2, SORL1, SP110, SPTAN1, STARD8, SULF2, SYNE2, TECTA, THBS3, THOC5, TMPRSS6, TP53, VEPH1, XDH, XIRP1, ZFP64, ZFYVE26, ZNF318, ZNF569

Column: 1476-4598-6-13-S3.xls-PROGNOSIS_ValidatedSet-Unnamed_1
Caption: and expression alterations in breast tumors. We used a data set containing information from 11**3**  Additional File 3Cox regression analyses of non-validated mutome genes using the Hu et al. [13] data set  Click here for file
Genes (19): ADGRF4, C1QB, CBFB, CFL2, CLASRP, FRMPD1, MAGEA1, MAGEA4, MFAP5, NF2, NME8, NOS2, NRXN3, PRDM4, PURG, SLC12A3, SPO11, TRAPPC12, WFDC1
